Paper: PMC12393853
Gene lists read by software from the paper's tables and supplementary files (Rummagene). Names were converted to human gene symbols, whatever the organism studied; row order is not kept.

Column: AIAN-28-527.nxml-Table_3-Loss_of_attachment_in_MRI
Genes (8): SLC25A5, C4A, C2, C7, CD4, C6, C5, C3
